Gene lists read by software from the paper's tables and supplementary files (Rummagene). Names were converted to human gene symbols, whatever the organism studied; row order is not kept.

Genes (11): AR, CCN1, CCN2, HPRT1, KLK2, KRT14, KRT8, SRF, TMPRSS2, TP63, YAP1
Column: LSA-2022-01620.pdf-5-Target

Paper: PMC10310930
